Paper: PMC9292859
Source: Rummagene, which extracts columns of genes from supplementary tables. Genes are given as human symbols even where the study used another organism, and not in the table's order.

Column: AJMG-186-508-s001.docx-0-GeneName
Caption: in suicide cases compared to Stage 2 PGC controls after Bonferroni correction (Supplementary Table **S3**)  TABLE S3. Results of stage 2 extension analyses. a minor allele frequency in Psychiatric Genomics Consortium NFE controls without psychiatric conditions b minor allele frequency in NFE suicide cases; c major allele count for PGC controls; d minor allele count for PGC controls; e major allele count for suicide cases; f minor allele count for suicide cases; g Fisher's exact test p‐value, less than Bonferroni correction for 23 tests; shaded rows indicate SNPs that were significant in stage 1 but did not survive QC thresholds in stage 2 comparisons  Click here for additional data file
Genes (25): ABCB4, C1orf198, CCDC82, CNOT12, CPAP, CXCL11, CYP24A1, HEMK1, LILRB1, LOXHD1, PER1, PLA2G4D, PLEKHA4, PPFIA1, PRAMEF12, PRRT3, RBM11, SLC25A41, SNAPC1, SPRED1, SUCLA2, TMEM247, TRPM4, TSR1, ZNF680

Column: AJMG-186-508-s002.xlsx-Gene_List-TABLE_S4_Gene_List
Caption: were combined with 102 prioritized genes from genome‐wide studies of suicidal behavior (Supplementary Table **S4**)  TABLE S4. Gene set enrichment gene list and FUMA pathway enrichment results  Click here for additional data file
Genes (97): ABI3BP, ACP1, ADAMTS14, ADAMTSL1, ADGRF5, AGBL2, APH1B, ARFGEF3, ATP8B1, BOC, BRINP3, CACHD1, CACNA1D, CAMK1D, CCDC170, CD300LB, CDH13, CNOT12, CNTN5, COL14A1, CR1, CRISPLD2, CTNNA3, CTXND1, CYP19A1, DICER1, DISC1, DLC1, DPP10, DSC2, ESS2, FAH, FBP1, FGD4, FKBP5, FOXN3, FUT8, GABRR2, GFRA1, GNAS, GPC6, GRIN2B, GSN, HDGFL1, HK2, IL7, ITGB1, KBTBD2, KCNMB2, LDHB, LRRTM4, LSAMP, LUZP2, MAP3K9, MARCHF1, MBNL2, MRAP2, MYO3A, NCAM1, NGFR, NPR3, NTRK2, NYAP2, PDE4B, PDGFRL, PENK, PER1, PFN2, PRKCE, PROM1, PRSS3, PSME2, RALGPS1, RARRES2, RBFOX2, RCAN1, RGS18, RNASEH2B, RNF8, SELENOV, SH3RF1, SIPA1L1, SLC4A4, SNAPC1, SORBS1, SP110, SPTLC1, STK3, STK32B, SUCLA2, SYTL3, TBX20, TMX3, TSPAN2, TUBGCP3, UBE2H, ZCCHC7

Column: AJMG-186-508-s002.xlsx-Gene_List-Unnamed_2
Genes (95): ABI3BP, ACP1, ADAMTS14, ADAMTSL1, ADGRF5, AGBL2, APH1B, ARFGEF3, ATP8B1, BOC, BRINP3, CACHD1, CACNA1D, CAMK1D, CCDC170, CD300LB, CDH13, CNOT12, CNTN5, COL14A1, CR1, CRISPLD2, CTNNA3, CYP19A1, DICER1, DISC1, DLC1, DPP10, DSC2, ESS2, FAH, FBP1, FGD4, FKBP5, FOXN3, FUT8, GABRR2, GFRA1, GNAS, GPC6, GRIN2B, GSN, HDGFL1, HK2, IL7, ITGB1, KBTBD2, KCNMB2, LDHB, LRRTM4, LSAMP, LUZP2, MAP3K9, MBNL2, MRAP2, MYO3A, NCAM1, NGFR, NPR3, NTRK2, NYAP2, PDE4B, PDGFRL, PENK, PER1, PFN2, PRKCE, PROM1, PRSS3, PSME2, RALGPS1, RARRES2, RBFOX2, RCAN1, RGS18, RNASEH2B, RNF8, SELENOV, SH3RF1, SIPA1L1, SLC4A4, SNAPC1, SORBS1, SP110, SPTLC1, STK3, STK32B, SUCLA2, SYTL3, TBX20, TMX3, TSPAN2, TUBGCP3, UBE2H, ZCCHC7

Column: AJMG-186-508-s002.xlsx-Gene_List-Unnamed_3
Genes (96): ABI3BP, ACP1, ADAMTS14, ADAMTSL1, ADGRF5, AGBL2, APH1B, ARFGEF3, ATP8B1, BOC, BRINP3, CACHD1, CACNA1D, CAMK1D, CCDC170, CD300LB, CDH13, CNOT12, CNTN5, COL14A1, CR1, CRISPLD2, CTNNA3, CTXND1, CYP19A1, DICER1, DISC1, DLC1, DPP10, DSC2, ESS2, FAH, FBP1, FGD4, FKBP5, FOXN3, FUT8, GABRR2, GFRA1, GNAS, GPC6, GRIN2B, GSN, HDGFL1, HK2, IL7, ITGB1, KBTBD2, KCNMB2, LDHB, LRRTM4, LSAMP, LUZP2, MAP3K9, MBNL2, MRAP2, MYO3A, NCAM1, NGFR, NPR3, NTRK2, NYAP2, PDE4B, PDGFRL, PENK, PER1, PFN2, PRKCE, PROM1, PRSS3, PSME2, RALGPS1, RARRES2, RBFOX2, RCAN1, RGS18, RNASEH2B, RNF8, SELENOV, SH3RF1, SIPA1L1, SLC4A4, SNAPC1, SORBS1, SP110, SPTLC1, STK3, STK32B, SUCLA2, SYTL3, TBX20, TMX3, TSPAN2, TUBGCP3, UBE2H, ZCCHC7

Column: AJMG-186-508-s004.docx-0-GeneName
Caption: frequencies after Bonferroni correction in suicide cases compared with gnomAD NFE‐NN controls (Supplementary Table **S2**)  TABLE S2. Details of 27 PsychArray SNPs that were identified in stage 1 of study. a minor allele frequency in gnomAD v2.1 non‐Finnish‐European, non‐neuro subset; b minor allele frequency in NFE suicide cases; c major allele count for gnomAD controls; d minor allele count for gnomAD controls; e major allele count for suicide cases; f minor allele count for suicide cases; g Fisher's exact test p‐value, less than Bonferroni correction for 30,377 tests; h If variant was present in WGS dataset of 286 suicide cases  Click here for additional data file
Genes (26): ABCB4, C1orf198, CCDC82, CNOT12, CPAP, CXCL11, CYP24A1, ESS2, HEMK1, LILRB1, LOXHD1, PER1, PLA2G4D, PLEKHA4, PPFIA1, PRAMEF12, PRRT3, RBM11, SLC25A41, SNAPC1, SPRED1, SUCLA2, TMEM247, TRPM4, TSR1, ZNF680
